Paper: PMC12248289
Source: Rummagene, which extracts columns of genes from supplementary tables. Genes are given as human symbols even where the study used another organism, and not in the table's order.

Column: sciadv.adj0006_sm.pdf-0-Diol-terminated
Genes (7): C7, C9, C2, C5, C3, C4A, C6
